Paper: PMC4691027
Gene lists read by software from the paper's tables and supplementary files (Rummagene). Names were converted to human gene symbols, whatever the organism studied; row order is not kept.

Column: ijms-16-26080.nxml--Target_s
Caption: cancer. An overview of current miRNAs associated with CRC is depicted in Table 1, **Table 2**  Tumor-suppressive miRNAs in CRCKRASEGFR, RAF1TAF12, PTP4A1, CHFR, ALS2CR2VEGFCSIRT1SPHK1VEGFAKRAS, IGF1RMTORIRS1, NRAS, IGF1RAKT2BCL2CTNNB1BCL2, CCND1BCLXL
Genes (9): SIRT1 AKT2 BCL2 CTNNB1 SPHK1 VEGFC MTOR KRAS VEGFA
